Paper: PMC10337188
Source: Rummagene, which extracts columns of genes from supplementary tables. Genes are given as human symbols even where the study used another organism, and not in the table's order.

Column: 12885_2023_11150_MOESM3_ESM.doc-2-269_genes_that_were_indicated_to_be_differently_expressed_in_ccRCC_meanwhile_immune_related
Caption: ccRCC cDNA expression profiles were selected, including four profiles namely GSE53000 [26], GSE53757 [27], GSE684**1**  Additional file 3: Supplementary Table 1. Detailed information of the GEO datasets used for identifying differently expressed genes in ccRCC vs normal renal tissues. Supplementary Table 2. Number of the four levels differently expressed genes in ccRCC analyzed based on four GEO profiles. Supplementary Table 3. Detailed information of the 269 differently expressed meanwhile immune modulation related genes in ccRCC
Genes (34): ACKR3, ADM, ALB, ANGPTL4, BLNK, BMP1, CARD11, CBL, CCL18, CSK, CXCR4, DLL4, FGF9, HRG, IFIH1, IL12RB1, IL17RA, KNG1, LRP1, NOS1, NRG3, PDGFD, PDK1, PRLR, PSMB8, PTH1R, SEMA5B, SH3BP2, SSTR2, TGFA, TLR3, VEGFA, WFDC2, ZC3HAV1L

Column: 12885_2023_11150_MOESM3_ESM.doc-2-269_genes_that_were_indicated_to_be_differently_expressed_in_ccRCC_meanwhile_immune_related_1
Genes (34): BPHL, C3, CALCRL, CD4, CD40, CMTM3, CMTM4, CTSS, DEFB1, EGFR, FCGR2B, FGF1, FLT1, GMFG, IL2RB, IL33R, IRF7, ISG20, LCP2, MSR1, NDRG1, NOD1, NR0B2, NR1I3, PDGFRA, PPARA, PROCR, PTHLH, SLC11A1, SLIT2, TAP1, TGFBR3, TNFRSF10A, TNFSF15

Column: 12885_2023_11150_MOESM3_ESM.doc-2-269_genes_that_were_indicated_to_be_differently_expressed_in_ccRCC_meanwhile_immune_related_2
Genes (34): ACVR1B, AZGP1, C5AR1, CD48, CD72, CSF3R, EGF, ESM1, ESRRG, FAM3B, FAS, FCER1G, GRK2, HMOX1, HSP90AA1, IFNAR2, IL18RAP, ITGB2, KLRD1, MET, NCK1, NCK2, NR3C1, NUDT6, PLCG2, PROC, PTGDS, PTGER1, PTGER3, PTPN6, TKFC, TYROBP, VDR, VIM

Column: 12885_2023_11150_MOESM3_ESM.doc-2-269_genes_that_were_indicated_to_be_differently_expressed_in_ccRCC_meanwhile_immune_related_3
Genes (34): BMP7, CD70, CR2, CSF1R, CXCL12, CXCL13, EBI3, ESRRB, FABP6, GNLY, HLA-DMA, IL27RA, INPP5D, JAG2, KITLG, OSMR, PIK3R5, PLAUR, PLXNA2, PLXND1, PML, PRDX2, PRF1, PTPRC, S100A10, S100A2, SDC3, SOD1, TAC1, TGFB1, TLR8, TNFRSF10B, TNFRSF1A, TNFRSF9

Column: 12885_2023_11150_MOESM3_ESM.doc-2-269_genes_that_were_indicated_to_be_differently_expressed_in_ccRCC_meanwhile_immune_related_4
Genes (34): APLN, APOBEC3C, APOBEC3G, AQP9, BACH2, CAT, CD1D, CD3E, CRLF3, CSF2RB, ERAP2, FGFR2, GBP2, HCK, ICAM1, IDO1, IFNGR2, IL10RA, IL16, LIMS1, LYN, MICB, NFKBIE, NRP2, PTGFR, RIGI, SEMA3G, SOS1, TEK, TLR2, TMSB10, TNFAIP3, TNFSF13B, TRIM22

Column: 12885_2023_11150_MOESM3_ESM.doc-2-269_genes_that_were_indicated_to_be_differently_expressed_in_ccRCC_meanwhile_immune_related_5
Genes (33): ANGPTL2, APOBEC3F, CANX, CD3G, CHGB, CHP2, HLA-DMB, HLA-DPA1, IFNGR1, IL1RAP, IL32, IL4R, JAK1, KL, MAPK1, MTNR1A, NEDD4, NFKB1, NR1H3, NR2F1, PAK5, PIK3CG, PLXNB1, PSMD6, RAET1E, SEMA3B, SEMA6D, SHC1, SORT1, TAP2, TLR7, TNFRSF1B, TYMP

Column: 12885_2023_11150_MOESM3_ESM.doc-2-269_genes_that_were_indicated_to_be_differently_expressed_in_ccRCC_meanwhile_immune_related_6
Genes (33): AEN, ANGPTL1, ANOS1, BID, BTC, BTK, C3AR1, CBLB, CCL5, CD86, CSF1, CXCL16, CYLD, ERAP1, FABP7, FGFR3, GCGR, HLA-DPB1, IL15RA, IL3RA, IL7, ITGAL, LILRB3, LTBP4, NMB, NR3C2, PAK2, PGF, RAC2, RASGRP3, TAPBP, TNFSF4, TNFSF9

Column: 12885_2023_11150_MOESM3_ESM.doc-2-269_genes_that_were_indicated_to_be_differently_expressed_in_ccRCC_meanwhile_immune_related_7
Genes (33): B2M, BMPR1B, CBLC, CD14, CHP1, CSF2RA, CXCL10, CYBB, DCK, FGF11, FGR, HSPA2, ITK, LMBR1L, LYZ, MMP9, NFATC1, NR5A2, OAS1, PLXNA1, PLXNC1, PTGDR, RAC1, SEMA3F, SEMA4D, SEMA6A, STC2, THRB, TLR1, TNFSF8, UNC93B1, VAV1, ZYX
